Paper: PMC7131892 (part 222 of 222)
Gene lists read by software from the paper's tables and supplementary files (Rummagene). Names were converted to human gene symbols, whatever the organism studied; row order is not kept.

Column: NIHMS1554664-supplement-Sup_DataSet_6.xlsx-GO_Astro_ALS-Unnamed_369
Genes (7): ADH5, CDK1, DENND5A, HP, IL13, JCAD, MIDN

Column: NIHMS1554664-supplement-Sup_DataSet_6.xlsx-GO_Astro_ALS-Unnamed_370
Genes (7): ADH4, CXCL10, FABP4, JAM3, KCNQ3, LALBA, SRXN1

Column: NIHMS1554664-supplement-Sup_DataSet_6.xlsx-GO_Astro_ALS-Unnamed_371
Genes (6): ASPH, CXCL11, FOS, FRS2, GPD1, KCNJ12

Column: NIHMS1554664-supplement-Sup_DataSet_6.xlsx-GO_Astro_ALS-Unnamed_372
Genes (6): ADRB2, GFPT1, ILK, KCNK12, SLC30A1, SLC3A2

Column: NIHMS1554664-supplement-Sup_DataSet_6.xlsx-GO_Astro_ALS-Unnamed_373
Genes (6): CXCL8, DDIT4, HSP90B1, KCND2, KRT8, TXNRD1

Column: NIHMS1554664-supplement-Sup_DataSet_6.xlsx-GO_Astro_ALS-Unnamed_374
Genes (6): AKR1C4, CD14, GLYCTK, KCNH7, NRG4, PLEKHA7

Column: NIHMS1554664-supplement-Sup_DataSet_6.xlsx-GO_Astro_ALS-Unnamed_375
Genes (6): B2M, LRRC26, MGAT2, NLGN1, OXCT2, SLC26A5

Column: NIHMS1554664-supplement-Sup_DataSet_6.xlsx-GO_Astro_ALS-Unnamed_376
Genes (6): CLCNKB, GPR37, MTOR, P2RY1, PDHB, PPIB

Column: NIHMS1554664-supplement-Sup_DataSet_6.xlsx-GO_Astro_ALS-Unnamed_377
Genes (6): AQP12A, PDGFD, SDHD, STAT3, WNT10B, YWHAB

Column: NIHMS1554664-supplement-Sup_DataSet_6.xlsx-GO_Astro_ALS-Unnamed_378
Genes (6): ETFRF1, KCNMB3, NLGN2, PDIA3, PPIP5K1, SLC24A3

Column: NIHMS1554664-supplement-Sup_DataSet_6.xlsx-GO_Astro_ALS-Unnamed_379
Genes (6): ANO9, CMTM8, IRS1, JUNB, NDUFS3, TPM4

Column: NIHMS1554664-supplement-Sup_DataSet_6.xlsx-GO_Astro_ALS-Unnamed_380
Genes (6): AQP12B, CHST14, EVPL, KCNK3, PPP1CB, TRH

Column: NIHMS1554664-supplement-Sup_DataSet_6.xlsx-GO_Astro_ALS-Unnamed_381
Genes (6): B3GALNT1, GRXCR1, NEUROD2, NUDT6, SCN10A, SRP68

Column: NIHMS1554664-supplement-Sup_DataSet_6.xlsx-GO_Astro_ALS-Unnamed_382
Genes (6): CTNNB1, FASTKD5, FGG, KCNQ5, PDGFD, PGM2

Column: NIHMS1554664-supplement-Sup_DataSet_6.xlsx-GO_Astro_ALS-Unnamed_383
Genes (6): FGA, GCGR, IRF2, KCNIP4, PATE1, PTAFR

Column: NIHMS1554664-supplement-Sup_DataSet_6.xlsx-GO_Astro_ALS-Unnamed_384
Genes (6): CALHM1, FGB, HEXD, PPP1R3G, RLN3, XIRP1

Column: NIHMS1554664-supplement-Sup_DataSet_6.xlsx-GO_Astro_ALS-Unnamed_385
Genes (6): ADAM9, DCXR, GPHN, PPP1R3E, RASA3, SOCS5

Column: NIHMS1554664-supplement-Sup_DataSet_6.xlsx-GO_Astro_ALS-Unnamed_386
Genes (6): BCL2, HTR3E, NETO2, NKX1-1, SNTB2, UGP2

Column: NIHMS1554664-supplement-Sup_DataSet_6.xlsx-GO_Astro_ALS-Unnamed_387
Genes (6): ADSL, CSGALNACT2, HTR3D, KCNK3, PTEN, STXBP6

Column: NIHMS1554664-supplement-Sup_DataSet_6.xlsx-GO_Astro_ALS-Unnamed_388
Genes (6): COX19, GABRA5, IFNB1, ONECUT1, PRNP, TM4SF20

Column: NIHMS1554664-supplement-Sup_DataSet_6.xlsx-GO_Astro_ALS-Unnamed_389
Genes (6): ATP5MF, CLCNKA, EIF2AK3, MAP2K1, P2RY1, PTEN

Column: NIHMS1554664-supplement-Sup_DataSet_6.xlsx-GO_Astro_ALS-Unnamed_390
Genes (6): EIF6, GUSB, LCE1D, PDE2A, PTK2, SCG2

Column: NIHMS1554664-supplement-Sup_DataSet_6.xlsx-GO_Astro_ALS-Unnamed_391
Genes (6): BSG, CCL11, CEBPA, KCNK18, LIMS1, NANP

Column: NIHMS1554664-supplement-Sup_DataSet_6.xlsx-GO_Astro_ALS-Unnamed_392
Genes (6): CHCHD10, CTNND2, GLB1, PPP1CA, PRL, TPCN1

Column: NIHMS1554664-supplement-Sup_DataSet_6.xlsx-GO_Astro_ALS-Unnamed_393
Genes (6): ALCAM, B3GNT2, C1QTNF4, CCL19, INS, ZACN

Column: NIHMS1554664-supplement-Sup_DataSet_6.xlsx-GO_Astro_ALS-Unnamed_394
Genes (5): IL16, KCNJ11, RELA, SLC23A1, YWHAG

Column: NIHMS1554664-supplement-Sup_DataSet_6.xlsx-GO_Astro_ALS-Unnamed_395
Genes (5): C1QA, INSL5, PDCD6IP, PFKFB3, TRPV2

Column: NIHMS1554664-supplement-Sup_DataSet_6.xlsx-GO_Astro_ALS-Unnamed_396
Genes (5): CCL19, GABRD, NET1, PGK2, SMAGP

Column: NIHMS1554664-supplement-Sup_DataSet_6.xlsx-GO_Astro_ALS-Unnamed_397
Genes (6): CCS, CDH2, HAS2, P2RX2, POLG2, VEGFB

Column: NIHMS1554664-supplement-Sup_DataSet_6.xlsx-GO_Astro_ALS-Unnamed_398
Genes (6): CLCN1, INSR, LEP, LIG4, NDUFC2-KCTD14, RPS9

Column: NIHMS1554664-supplement-Sup_DataSet_6.xlsx-GO_Astro_ALS-Unnamed_399
Genes (6): BTC, FUT3, GPHRB, RPS7, THTPA, UCP3

Column: NIHMS1554664-supplement-Sup_DataSet_6.xlsx-GO_Astro_ALS-Unnamed_400
Genes (5): CNIH2, FRMD5, LRRIQ4, RBKS, UCP2

Column: NIHMS1554664-supplement-Sup_DataSet_6.xlsx-GO_Astro_ALS-Unnamed_401
Genes (6): FDX2, FOSL1, INHBC, SLC24A5, TLN2, UGT2B7

Column: NIHMS1554664-supplement-Sup_DataSet_6.xlsx-GO_Astro_ALS-Unnamed_402
Genes (6): BNIP3, CATSPER4, GAA, KLF11, NDUFA7, NPPA

Column: NIHMS1554664-supplement-Sup_DataSet_6.xlsx-GO_Astro_ALS-Unnamed_403
Genes (5): CALHM6, CHST11, CLCF1, FIBIN, SNTB1

Column: NIHMS1554664-supplement-Sup_DataSet_6.xlsx-GO_Astro_ALS-Unnamed_404
Genes (5): BSG, CALCB, GJB3, PAWR, PGAM1

Column: NIHMS1554664-supplement-Sup_DataSet_6.xlsx-GO_Astro_ALS-Unnamed_405
Genes (5): CHMP6, CLDN4, GNB2, JUN, P2RY6

Column: NIHMS1554664-supplement-Sup_DataSet_6.xlsx-GO_Astro_ALS-Unnamed_406
Genes (5): BDNF, CPNE7, PTEN, RYR1, SYNPO2

Column: NIHMS1554664-supplement-Sup_DataSet_6.xlsx-GO_Astro_ALS-Unnamed_407
Genes (5): CACNA1H, CYP11B2, LDHAL6B, METRNL, PPP1CA

Column: NIHMS1554664-supplement-Sup_DataSet_6.xlsx-GO_Astro_ALS-Unnamed_408
Genes (5): B3GALT1, CALR, IFNW1, RND1, TRPV1

Column: NIHMS1554664-supplement-Sup_DataSet_6.xlsx-GO_Astro_ALS-Unnamed_409
Genes (5): BPGM, CHRNG, CORO1B, NRXN1, UCN3

Column: NIHMS1554664-supplement-Sup_DataSet_6.xlsx-GO_Astro_ALS-Unnamed_410
Genes (5): AMBN, CFL1, FGGY, SCN8A, TH

Column: NIHMS1554664-supplement-Sup_DataSet_6.xlsx-GO_Astro_ALS-Unnamed_411
Genes (5): ANXA6, D2HGDH, ERFE, FUT9, RPL38

Column: NIHMS1554664-supplement-Sup_DataSet_6.xlsx-GO_Astro_ALS-Unnamed_412
Genes (5): DAG1, DAND5, LRRC8B, NQO1, PPP1CA

Column: NIHMS1554664-supplement-Sup_DataSet_6.xlsx-GO_Astro_ALS-Unnamed_413
Genes (5): KCNMB2, NRXN1, PENK, POFUT3, PTPRM

Column: NIHMS1554664-supplement-Sup_DataSet_6.xlsx-GO_Astro_ALS-Unnamed_414
Genes (5): CACNA1E, COL18A1, COQ2, PEAK1, SOCS4

Column: NIHMS1554664-supplement-Sup_DataSet_6.xlsx-GO_Astro_ALS-Unnamed_415
Genes (5): CCT8L2, CSPG4, LYNX1, PPP1R3B, PYCR1

Column: NIHMS1554664-supplement-Sup_DataSet_6.xlsx-GO_Astro_ALS-Unnamed_416
Genes (5): CNGA1, F2, JUP, PC, SLC8A1

Column: NIHMS1554664-supplement-Sup_DataSet_6.xlsx-GO_Astro_ALS-Unnamed_417
Genes (5): ABAT, GREM2, RPL4, RYR2, UGT2A1

Column: NIHMS1554664-supplement-Sup_DataSet_6.xlsx-GO_Astro_ALS-Unnamed_418
Genes (5): ADIPOQ, C1QTNF1, CALM1, DSG4, TXNRD2

Column: NIHMS1554664-supplement-Sup_DataSet_6.xlsx-GO_Astro_ALS-Unnamed_419
Genes (5): DES, GRIN3A, LEP, NSMCE3, PENK

Column: NIHMS1554664-supplement-Sup_DataSet_6.xlsx-GO_Astro_ALS-Unnamed_420
Genes (5): AMY1B, CADM2, CCL13, GJC2, HSF1

Column: NIHMS1554664-supplement-Sup_DataSet_6.xlsx-GO_Astro_ALS-Unnamed_421
Genes (5): CSRP2, FUT1, PHLDA2, PRKN, RYR3

Column: NIHMS1554664-supplement-Sup_DataSet_6.xlsx-GO_Astro_ALS-Unnamed_422
Genes (5): BAIAP2, CHST2, IFNL1, NALF1, PTCH1

Column: NIHMS1554664-supplement-Sup_DataSet_6.xlsx-GO_Astro_ALS-Unnamed_423
Genes (5): ASIC3, CAV3, CYP2R1, GK5, YES1

Column: NIHMS1554664-supplement-Sup_DataSet_6.xlsx-GO_Astro_ALS-Unnamed_424
Genes (5): EPGN, GAL3ST3, KPNA4, RHOG, VDAC1

Column: NIHMS1554664-supplement-Sup_DataSet_6.xlsx-GO_Astro_ALS-Unnamed_425
Genes (5): CHST1, GAS6, KCNU1, KRT14, RPLP2

Column: NIHMS1554664-supplement-Sup_DataSet_6.xlsx-GO_Astro_ALS-Unnamed_426
Genes (5): CD151, FXYD7, MAPT, PMCH, PTPN2

Column: NIHMS1554664-supplement-Sup_DataSet_6.xlsx-GO_Astro_ALS-Unnamed_427
Genes (5): BMP8A, MLXIP, NECTIN3, SLC26A6, ZACN

Column: NIHMS1554664-supplement-Sup_DataSet_6.xlsx-GO_Astro_ALS-Unnamed_428
Genes (5): AQP1, B3GNT4, FLII, IFNL2, MT1X

Column: NIHMS1554664-supplement-Sup_DataSet_6.xlsx-GO_Astro_ALS-Unnamed_429
Genes (5): CLK2, HBA2, MACC1, PLEC, TMEM150C

Column: NIHMS1554664-supplement-Sup_DataSet_6.xlsx-GO_Astro_ALS-Unnamed_432
Genes (5): ASIC5, CDC42EP4, GDF3, MTF1, TALDO1

Column: NIHMS1554664-supplement-Sup_DataSet_6.xlsx-GO_Astro_ALS-Unnamed_434
Genes (5): GAST, GRIN2B, MAN1B1, S100A13, SCRIB
